Paper: PMC9175112
Gene lists read by software from the paper's tables and supplementary files (Rummagene). Names were converted to human gene symbols, whatever the organism studied; row order is not kept.

Column: main.nxml--Target_Name
Caption: (2 increasing; 8 decreasing) unique phosphorylation changes (FDR < 0.05) while HR had zero (**Table 2**)  Phosphorylation events with differential changes between Days 0, 2, and 6 within PBMCs from low (LR) and high responders (HR)MDM2FOSIRF-3NFAT2RACK1STMN1SYKCREBPIK3R1TRAF6CALM1BRAF1FGFR1MK2PLCG2TBK1GIT2SMAD1AMPK1NFAT3RAB5ASOC3TAK1MAPK14CDKN1B
Genes (20): BRAF, CALM1, CDKN1B, CREB1, FGFR1, FOS, GIT2, MAPK14, MDM2, NFATC1, NFATC4, PIK3R1, PLCG2, RAB5A, RACK1, SMAD1, STMN1, SYK, TBK1, TRAF6
